Paper: PMC13664168
Source: Rummagene, which extracts columns of genes from supplementary tables. Genes are given as human symbols even where the study used another organism, and not in the table's order.

Column: v1.xml-Table_A1-Gene
Genes (5): RB1, RAD50, PALB2, BARD1, BRCA1
